Paper: PMC12166373
Gene lists read by software from the paper's tables and supplementary files (Rummagene). Names were converted to human gene symbols, whatever the organism studied; row order is not kept.

Column: mmc2.xlsx-Table_S9A_All_predicted-Unnamed_0
Genes (958): AAK1, ABCE1, ABHD17B, ABHD17C, ABI2, ACSL1, ACSL4, ACVR1C, ACVR2A, ADAM10, ADAMTS6, ADAMTS9, ADAMTSL1, ADCY1, ADD3, ADRB1, AFF3, AFF4, AGAP1, AGFG1, AHCTF1, AHR, AK2, AKAP6, AKIRIN1, ALG9, AMMECR1, AMMECR1L, AMOT, AMOTL1, ANK2, ANKIB1, ANKRD26, ANKRD34B, ANKRD40, ANKRD45, ANKRD6, ANO5, ANO6, ANOS1, ANP32B, ANP32E, ANTXR2, AP1G1, AP3S1, APBB2, API5, APPBP2, APPL1, AQP4, ARFGEF1, ARFGEF2, ARHGAP18, ARHGEF10, ARID4B, ARIH1, ARMC1, ARMC8, ARPC5L, ARRDC3, ASCC3, ASF1A, ASH1L, ASXL1, ATG14, ATL2, ATP5MC3, ATP6V1B2, ATP6V1C1, ATR, ATRX, ATXN1, ATXN7, AZIN1, B3GALNT1, B3GALT2, B3GNT2, B3GNT5, B4GALT5, B4GALT6, BACE1, BAZ2B, BBX, BCAT2, BCL11B, BCL2L11, BEND4, BHLHE40, BICRAL, BLTP1, BMAL1, BMI1, BMPER, BNC2, BRWD1, BSDC1, BTBD10, BTBD3, BTG2, C11orf86, C21orf91, C2orf69, C6orf62, CAB39, CACNA1E, CACNB2, CADM1, CADM2, CALCRL, CALU, CAMSAP2, CAND1, CANX, CAPRIN1, CAPZB, CASD1, CASK, CBL, CBLN4, CBX1, CCBE1, CCDC50, CCDC85A, CCNG1, CCNJ, CCNT2, CD164, CD2AP, CD69, CDC27, CDC37L1, CDC73, CDH10, CDH11, CDH2, CDK13, CDK14, CDK19, CDK6, CDK8, CDKN1C, CFL2, CGGBP1, CHCHD3, CHD6, CHD7, CHD9, CHEK1, CHML, CHN1, CHRDL1, CHUK, CIC, CIT, CITED2, CLASP2, CLCN3, CLDN11, CLEC12B, CLIP1, CLOCK, CLTC, CMTM4, CNEP1R1, CNIH1, CNKSR3, CNOT6L, COL12A1, COL1A2, COL4A5, COL5A2, COP1, COPS2, COPS7B, COX7A2L, COXFA4, CPEB2, CPEB3, CPEB4, CPSF6, CREB1, CREB5, CREBBP, CREBRF, CREBZF, CREG1, CRK, CSDE1, CSMD3, CSNK1A1, CSPP1, CSRNP2, CTDSPL, CTDSPL2, CTNND1, CTPS2, CUL2, CUL3, CUL5, CYB5R4, CYP1B1, CYP26B1, DACH1, DAG1, DCAF6, DCP2, DCUN1D4, DDX3Y, DDX4, DDX5, DDX6, DEPDC4, DHX15, DIAPH2, DKK3, DLG5, DMAC1, DMD, DMRTA2, DMXL1, DMXL2, DNAJA2, DNAJB9, DNAJC27, DOCK10, DOCK9, DPY19L3, DPY19L4, DR1, DSC2, DSCC1, DUS2, DUSP10, DUSP5, DYRK1A, DYRK2, E2F1, E2F3, EBF1, EDEM1, EEA1, EED, EFR3A, EGR3, EIF4A2, EIF4E, EIF4E3, EIF4G2, ELAVL1, ELAVL2, ELL2, EMP2, ENAH, ENC1, ENPP4, ENTREP2, EPB41, EPB41L4B, EPB41L5, EPHA7, EPS8, ERBB3, ERBB4, ERC1, ERGIC2, ERRFI1, ESRRG, ETF1, ETNK1, ETS1, ETS2, ETV1, EVA1C, EXOC5, EYS, EZR, FAM135A, FAM135B, FAM13B, FAM91A1, FAT1, FAXC, FBXO21, FBXO22, FBXW7, FCRL4, FGD6, FHIP2A, FIGN, FLRT1, FLRT2, FMR1, FNDC3B, FNIP1, FOXA1, FOXF1, FOXG1, FOXN2, FOXO1, FOXP2, FRK, FUBP3, FXR1, FYB1, FZD10, FZD4, G3BP2, GABARAPL1, GABRB2, GALNT2, GATA2, GCC2, GCFC2, GCNT2, GDF6, GDNF, GFPT1, GFPT2, GFRA1, GLCCI1, GLI3, GLIS3, GLS, GNAI3, GNB1, GOLGA4, GOLGA8A, GOLGB1, GOLM2, GPAM, GPCPD1, GPD2, GPR158, GPR180, GPR26, GRAMD1C, GRAMD2B, GRHL1, GRIA1, GRIK5, GRM8, GTF2A2, GXYLT1, HAND2, HAPLN1, HCN1, HEATR5A, HECTD2, HEPACAM2, HERC3, HERPUD2, HIPK1, HIPK2, HIPK3, HIVEP1, HMGCR, HNRNPA0, HNRNPA1, HNRNPA2B1, HNRNPDL, HNRNPH3, HNRNPK, HNRNPU, HNRNPUL2, HOMER1, HOOK1, HOOK3, HOXA10, HPCAL4, HPRT1, HS3ST1, HSD17B11, HSPA13, HSPD1, HTR2C, HVCN1, HYCC2, ID4, IDH1, IGF1R, IGFBP5, IKZF2, IL1A, ING3, INHBA, INPPL1, INSIG1, INTS2, IPO7, IQSEC1, IREB2, IRS1, IRS2, ISOC1, ITGA5, ITGA6, ITGAV, ITM2A, ITM2B, ITPR1, ITPRID2, ITPRIPL2, IVNS1ABP, JADE1, JADE3, KANSL2, KAT2B, KAT6A, KAT6B, KBTBD8, KCTD8, KCTD9, KDM5A, KIAA1549L, KIF24, KIF26B, KIF2A, KIF3B, KIF5B, KLF12, KLF2, KLF4, KLHDC10, KLHL14, KLHL15, KLHL36, KLHL5, KLHL8, KMT2A, KPNA1, KPNA4, LAMC1, LARP4, LATS1, LATS2, LCA5, LCOR, LDLRAD4, LEPROTL1, LGALSL, LHFPL2, LIN9, LMNA, LNX2, LONRF1, LONRF2, LPAR1, LPCAT1, LPP, LRATD2, LRCH2, LRP1, LRP1B, LRP6, LRP8, LRRC15, LRRC17, LRRC58, LRRK2, LRRN3, LUC7L2, LYSMD3, LZTFL1, MAB21L1, MACO1, MAF, MAFG, MAGI2, MAK, MAN1A1, MAN2A1, MAP2K4, MAP3K1, MAP3K13, MAP4K3, MAPK14, MAPK6, MAPK9, MAPRE1, MARCKS, MARK1, MAT2A, MATR3, MBLAC2, MBNL1, MBNL2, MBNL3, MBTD1, MCFD2, MDFIC, MECP2, MED1, MED12L, MED13, MED14, MEF2A, MEF2C, MEMO1, MEX3A, MEX3C, MFNG, MGA, MGAT4A, MGRN1, MIA3, MICU3, MIDEAS, MITF, MKLN1, MMD, MMP16, MORC3, MORC4, MORF4L1, MORF4L2, MOSMO, MPP2, MRPL42, MRTFB, MSL2, MT2A, MTARC1, MTFMT, MTFR1L, MTMR4, MTR, MYB, MYCBP2, MYLIP, MYO1B, NAA25, NAA30, NAA50, NAB1, NACC2, NADK2, NBEA, NCAM1, NCKAP1, NCOA1, NDST3, NECAP1, NEDD4L, NEDD9, NEFH, NEFM, NEU1, NEXMIF, NFASC, NFAT5, NFIA, NFIB, NIPAL2, NLK, NOTCH2, NOVA1, NOX4, NPAS3, NPR3, NR1D2, NR3C1, NRARP, NRAS, NRG1, NRN1, NRXN1, NSF, NTM, NTRK3, NUAK1, NUDT21, NUFIP2, NWD2, NXPH1, ONECUT2, OPCML, OSBPL11, OSBPL8, OSTM1, PABIR3, PACRG, PAFAH1B1, PAK2, PALM2AKAP2, PAQR5, PARM1, PATL1, PAX9, PBX3, PCBP2, PCDH11X, PCDH9, PCLO, PCMTD1, PCNX1, PCOLCE2, PDAP1, PDCD2, PDE3B, PDE4D, PDGFD, PDK1, PDS5A, PDZD2, PFKFB2, PHAF1, PHC2, PHF14, PHF20L1, PHF21A, PHF6, PHIP, PHLPP2, PHTF2, PHYHIPL, PICALM, PIK3C2A, PIK3CA, PIK3R3, PIKFYVE, PJA2, PKD2, PKNOX1, PLA2G12A, PLCB1, PLEKHA1, PLEKHA5, PLEKHB2, PLPP3, PNN, POLR3G, PPARGC1A, PPCS, PPFIA2, PPHLN1, PPM1A, PPP1CB, PPP1R12A, PPP1R15B, PPP2R5E, PPP4R3A, PRICKLE2, PRKCA, PRKCB, PRKCE, PRKG1, PROSER1, PRPS2, PRRG1, PSD3, PSIP1, PSMD1, PSME4, PTBP3, PTCH1, PTEN, PTER, PTP4A1, PTPN2, PTPRD, PTPRJ, PTPRK, PTPRM, PUM1, PURA, QKI, QSER1, RAB10, RAB11FIP1, RAB14, RAB23, RAB3IP, RAB6A, RAD1, RAD21, RAI1, RAP1A, RAP1B, RAP2A, RAP2B, RAPGEF1, RBBP7, RBM47, RELN, REV3L, RFX7, RGPD5, RGS17, RGS7BP, RHOBTB3, RIC1, RICTOR, RLIG1, RND3, RNF103, RNF125, RNF138, RNF141, RNF180, RNF19A, RNF2, RNF38, RNF4, RNF44, RNF6, ROBO2, RORA, RP2, RPGRIP1L, RPS6KA3, RPS6KA5, RRAS2, RREB1, RRM2, RSBN1, RTN3, RUNX1, RUNX2, RYBP, SAA2, SALL1, SAMD8, SASS6, SATB2, SBF2, SCAF8, SCFD1, SCG2, SCN3A, SCYL2, SEC24D, SEC62, SEC63, SECISBP2L, SEH1L, SEMA3A, SEMA5A, SEPTIN11, SEPTIN4, SERP1, SERTAD2, SERTAD4, SESN3, SESTD1, SETD7, SGK3, SGMS1, SGPP1, SH3TC2, SHE, SIAH1, SKP1, SLC12A5, SLC17A6, SLC19A2, SLC1A1, SLC1A2, SLC25A32, SLC30A6, SLC35A1, SLC35B3, SLC38A2, SLC38A4, SLC39A9, SLC4A10, SLC4A4, SLC6A6, SLC71A2, SLC7A1, SLITRK4, SLTM, SMAD2, SMAD4, SMAD7, SMARCA1, SMIM8, SMURF2, SNAI2, SNAPC1, SNN, SNX1, SNX18, SNX4, SOCS5, SOCS6, SON, SORBS1, SOX11, SOX4, SP3, SP4, SPAST, SPATA13, SPMIP4, SPOP, SPOPL, SPPL2A, SPTBN1, SREK1, SRPRA, SRSF1, SRSF10, SRSF2, SS18, SSR1, STAM, STRBP, STX1A, STXBP1, SUPT16H, SYNJ1, SYNPO2, TACC2, TAF12, TAOK1, TAPT1, TARDBP, TASL, TBL1XR1, TBX18, TCERG1, TCF12, TCF7L2, TEAD1, TEF, TENM1, TENT4A, TENT4B, TGFA, TGIF1, THBS1, THOC2, THRB, THUMPD1, TIMCC, TIMM17A, TLCD4, TLK1, TLL1, TM9SF3, TMEM132B, TMEM144, TMEM167A, TMEM248, TMEM263, TMEM267, TMEM33, TMEM69, TMEM87A, TMF1, TMOD2, TMTC2, TMX3, TNFAIP8, TNPO1, TNRC6B, TNRC6C, TNS1, TOB1, TOX, TP53BP2, TP63, TPM3, TRAK2, TRIM33, TRIM36, TRIM71, TRPM7, TRPS1, TSC22D1, TSC22D3, TSHZ2, TSHZ3, TSLP, TULP4, TWSG1, TXNRD1, UBA2, UBE2D2, UBE2D3, UBE2G1, UBE2N, UBE2W, UBE2Z, UBN2, UBQLN1, UBR1, UGP2, UPF2, USP13, USP15, USP24, USP28, USP38, VAPA, VASN, VCAN, VEGFA, VEZF1, VGLL3, VIM, VIRMA, VPS13D, VSNL1, VTI1A, WAPL, WASF3, WASL, WDFY1, WDFY3, WDR43, WRNIP1, WSB2, WWC1, WWC2, XAF1, XYLT1, YAF2, YAP1, YES1, YTHDC2, YTHDF3, YY1, ZBTB11, ZBTB18, ZBTB21, ZBTB39, ZBTB43, ZCCHC14, ZDHHC17, ZDHHC5, ZEB1, ZEB2, ZFAND5, ZFC3H1, ZFHX4, ZFR, ZFY, ZFYVE16, ZMYM2, ZMYM4, ZNF106, ZNF148, ZNF281, ZNF292, ZNF462, ZNF503, ZNF532, ZNF536, ZNF587, ZNF618, ZNF652, ZNF696, ZNF704, ZNF800, ZNRF2, ZRANB2, ZZZ3

Column: mmc2.xlsx-Table_S9B_Multitargeted_genes-Gene_Symbol
Genes (127): ACSL1, AGFG1, AMOTL1, ANKIB1, AQP4, ASH1L, B3GNT5, BAZ2B, BCL11B, CADM2, CAMSAP2, CASK, CCNJ, CDC27, CDK13, CHD9, CHN1, CLASP2, CLDN11, CLOCK, CNIH1, COPS2, CPEB2, CPEB4, CREBRF, DDX6, DLG5, DMXL2, DUSP5, DYRK1A, EBF1, EIF4E, EPHA7, ERBB4, ETF1, EXOC5, FMR1, FOXN2, FXR1, GXYLT1, HAPLN1, HCN1, HERPUD2, HIPK1, HYCC2, ID4, IRS2, ITPR1, IVNS1ABP, KAT2B, KCTD9, KLHDC10, LAMC1, LCOR, LHFPL2, LIN9, LPP, LRCH2, LRP6, MAP3K1, MAPRE1, MBNL1, MBNL2, MECP2, MEF2C, MEX3C, MPP2, MTR, NAA50, NECAP1, NFAT5, NFIB, NOVA1, NRN1, ONECUT2, PAFAH1B1, PCDH9, PDS5A, PICALM, PLCB1, PLEKHB2, PPM1A, PPP1R12A, PRKCA, PTCH1, PTEN, PTP4A1, PTPRK, QKI, RAB10, RAP1A, RAP1B, RBM47, RND3, RSBN1, RUNX2, SBF2, SGMS1, SLC1A2, SLC35A1, SLC4A4, SMAD4, SOX11, SP4, SPOPL, SSR1, SYNJ1, TCF7L2, TEAD1, TGFA, THBS1, TMEM132B, TMF1, TNPO1, TRPS1, UBE2W, USP15, VAPA, VEZF1, WDFY3, WWC2, ZBTB43, ZEB1, ZEB2, ZFYVE16, ZNF148, ZNF536
